Gene lists read by software from the paper's tables and supplementary files (Rummagene). Names were converted to human gene symbols, whatever the organism studied; row order is not kept.

Genes (721): ABCA12, ABCA4, ABCD2, ACAA2, ACBD6, ACER2, ACTL8, ACY1, ACYP2, ADAM32, ADAMTS6, ADCY10, ADGRA2, ADGRF3, ADH1B, ADNP, AFG1L, AFM, AGTR1, AHSG, AKIRIN2, AKR1B1, ALDH18A1, ALDH1L1, AMBN, AMMECR1L, ANAPC16, ANKK1, ANKRD17, ANKRD35, ANKRD53, ANKS1B, AP5M1, APBA1, APC, APCDD1, APLP1, APOC2, AREL1, ARHGAP9, ARHGEF17, ARID4A, ARTN, ASB14, ASB15, ASB3, ASCC3, ASTL, ATAD2B, ATG9B, ATRN, ATXN2, AXDND1, BECN1, BEND4, BHLHE22, BIN1, BIRC6, BLK, BMAL1, BOLL, C19orf18, C1orf116, C1orf174, C1orf198, C22orf15, C5orf58, C6, CA3, CALHM4, CAPN11, CAPN13, CAPSL, CASR, CAVIN2, CBL, CBLN4, CCDC148, CCDC59, CCDC88A, CCDC93, CCL20, CCN6, CCRL2, CD226, CD36, CD8A, CD8B, CDC42EP4, CDH12, CDH9, CELA2A, CELA3B, CEP170, CER1, CFTR, CGRRF1, CHD6, CHD9, CHST6, CHST8, CIDEC, CIROZ, CITED4, CLCA4, CLDN16, CLDN23, CLHC1, CMC1, COG7, COL27A1, COLGALT2, COPS8, COQ10A, COX11, COX15, CPEB4, CREB3L2, CROCC, CRTAP, CSRNP2, CTNNBL1, CUX1, CYP8B1, DBX2, DCANP1, DDHD1, DDR1, DDX6, DEF6, DFFB, DHODH, DHX35, DIPK2A, DLEC1, DNAJC15, DNAL1, DNASE1, DNMT3A, DOCK11, DOCK4, DSG1, DTNA, DYNC1I2, DZANK1, DZIP1L, E2F5, ECD, ECHDC1, ECHS1, EDAR, EDARADD, EDEM1, EDRF1, EIF1AY, EIF2B3, EIF2S3, EIF4G3, ELP5, EMC1, EMCN, EMD, ENO1, ENTPD5, EPHA8, EPO, EQTN, ERBB4, ERLEC1, ESPN, ESRP1, ETS1, EXOC5, EXOSC1, EXTL3, EYA2, F3, FAM193A, FASTKD1, FAT1, FAT2, FBXL14, FBXO3, FBXW11, FBXW7, FCRL2, FCRL5, FDCSP, FECH, FGF18, FGFBP1, FGFR3, FIGN, FKBP3, FNBP1L, FOLH1, FOXD2, FOXQ1, FRMD1, FRS2, FRYL, FSIP1, FST, FTMT, FUT8, GABRA1, GABRG2, GAN, GASK1A, GCNA, GCSAML, GFRAL, GHRHR, GIMAP8, GJA5, GJB5, GKN2, GLA, GNAI1, GNLY, GOPC, GPATCH2L, GPATCH3, GPC1, GPCPD1, GPR132, GPR87, GPRIN3, GRIA1, GSDMD, GSTA5, GSTCD, GSTO1, H4C7, HABP2, HACL1, HAND1, HECTD1, HELZ, HENMT1, HES2, HEYL, HJV, HLX, HMGB4, HMX1, HOMER3, HOOK1, HOPX, HOXA10, HOXD1, HOXD11, HS3ST3B1, HTR2B, HTR6, HYAL3, HYAL4, ICMT, IDH3G, IFNLR1, IFT88, IGDCC3, IGF1R, IGFBP1, IGFL3, IGFL4, IHH, IKBIP, IL10, IL13, IL13RA2, IL17B, IL17RE, IL20, IL24, IL36A, IL36B, IL36R, IMPG1, IMPG2, ING5, INO80D, INPP4A, IQCF2, IQUB, IRF6, ITCH, IWS1, KCND3, KCNJ4, KCNK10, KCNK18, KCNQ3, KCNQ5, KDM5C, KHDC1, KIAA0753, KIF3C, KLHL25, KLHL6, KLHL8, KPNA3, KRT26, KRT32, KRTAP12-3, KRTAP4-5, L3MBTL4, LAMC2, LAT2, LCE1D, LCE1F, LCE3C, LEO1, LIX1, LRGUK, LRP2BP, LRPPRC, LRRC14, LRRC40, LRRTM2, LRRTM3, LRTM1, LST1, LTA, LYG1, LYPD6B, MAML2, MAN1A2, MANSC1, MAP3K13, MAP4K3, MAPK1, MAPRE1, MARK4, MAS1, MASP2, ME3, MED13, MEP1A, METTL27, METTL3, MID2, MKKS, MLC1, MLX, MN1, MNAT1, MNDA, MOG, MORF4L1, MPHOSPH6, MPP1, MRPL17, MRPL43, MS4A1, MSANTD4, MST1R, MTCL2, MTCL3, MTERF4, MUC4, MUCL1, MYCT1, MYH7, MYL1, MYLIP, MYO7B, MYOZ3, NBEA, NCALD, NCOA3, NCOA6, NCR2, NDUFAF3, NDUFS1, NDUFS4, NEB, NELL2, NEMF, NEUROG2, NIPSNAP3B, NKAIN3, NKX6-1, NLGN4Y, NMB, NMUR1, NOS3, NOTCH4, NOVA2, NOXO1, NPAS3, NPM3, NR1I2, NRROS, NUDC, NUDT12, NUDT8, OAT, OAZ3, ODF1, OLFM3, OLFML1, OR11A1, OR13C9, OR1A1, OR1C1, OR2A12, OR2M2, OR52W1, OR5M9, OR6B1, OR6Y1, OSR1, OTOP2, OTX1, OTX2, P2RY13, PACRG, PADI1, PAGE4, PARK7, PAWR, PBX3, PCBD1, PCDH8, PCDHB6, PCDHB9, PCDHGC5, PCNX1, PCNX4, PDCD6IP, PDE1A, PDE2A, PDGFC, PDK3, PDLIM5, PDSS2, PECR, PFDN4, PHF7, PHGDH, PHLDA3, PHOSPHO2, PIAS4, PIGH, PIK3R5, PIP, PKHD1L1, PLAGL2, PLEKHG2, PLEKHG4B, PLTP, PLVAP, PMFBP1, PNMA1, PNOC, PNPT1, PON1, PON2, PPOX, PPP1R1C, PPP1R26, PPP4R3B, PRDM14, PRDM2, PREPL, PREX1, PRG4, PRH1, PRL, PRODH, PRR15L, PRR18, PRR4, PRR5L, PRTFDC1, PSEN1, PSMB4, PSMB5, PTK2B, PTPN21, PTPRA, PTPRC, PTPRD, PVR, QTMAN, RAB17, RAB8B, RAD54B, RANBP2, RARRES2, RARS2, RBM12B, RCHY1, RCSD1, RD3, RERE, RETNLB, RFX3, RFX6, RGS12, RGS14, RGS3, RGS6, RHOJ, RNASE11, RNF146, RNF20, RPA3, RPE, RPF2, RPP30, RPS4Y1, RPUSD3, RRH, RSF1, RTL8A, RTN4IP1, RTP5, RXFP3, S100Z, S1PR1, SACK1A, SALL2, SAR1A, SCGB3A2, SCRIB, SDK2, SDR16C5, SEC61G, SELE, SELENBP1, SEMA3F, SEMA6A, SEMA6D, SENP5, SERPINB13, SERTAD4, SEZ6, SFTPC, SFXN5, SHROOM1, SIM2, SIN3B, SIPA1L2, SLAMF1, SLAMF9, SLC12A1, SLC26A3, SLC2A2, SLC2A7, SLC30A2, SLC30A8, SLC36A1, SLC36A3, SLC6A11, SLC6A18, SLC6A9, SMCO4, SMIM43, SMR3B, SNRNP27, SNRNP35, SNU13, SNX27, SOCS4, SOD1, SOD3, SORCS2, SOS2, SP8, SPACA4, SPAG6, SPAG8, SPATA16, SPATA31G1, SPATA31H1, SPATA46, SPATA7, SPDYE3, SPIN2A, SPMIP9, SPTBN1, SRRM3, SS18L1, SS18L2, SSR1, SSR4, STAB1, STAMBPL1, STK11, STK35, STK40, STPG4, STRN4, SYNE3, TAC1, TAF4, TAFA4, TAS1R1, TAS2R13, TAS2R7, TBC1D20, TCEAL8, TCHH, TDRD5, TEC, TECTA, TENT5B, TES, TESC, TET2, TEX19, TFEB, TFRC, THAP11, TIGD7, TINAG, TLK1, TM4SF4, TMEM184C, TMEM200B, TMEM242, TMEM243, TMEM254, TMEM260, TMEM33, TMEM40, TMEM59L, TMEM61, TMSB15A, TNIP3, TNKS, TNNI3, TOR1B, TPBG, TPGS2, TPRA1, TRIM31, TRIM42, TRIM46, TRIM54, TRIM69, TRIO, TSBP1, TTLL2, TTYH2, TULP4, TXLNG, TXNDC2, TYSND1, TYW2, UBE2E3, UBOX5, UBQLN4, UCP2, UGGT1, UGT2B7, UPK1B, USP29, USP34, USP38, USP47, USP50, USP8, USP9Y, UTY, VAV3, VILL, VN1R1, VPS13B, VPS13C, VWA1, VWA7, WDFY2, WDFY3, WDR35, WDR47, WNT3A, WNT7A, WWC3, XG, YTHDF3, ZC3H7A, ZDHHC17, ZDHHC19, ZFP1, ZFP42, ZFP90, ZFY, ZMAT4, ZMYND8, ZNF133, ZNF2, ZNF214, ZNF221, ZNF226, ZNF23, ZNF235, ZNF324, ZNF337, ZNF558, ZNF561, ZNF562, ZNF570, ZNF587, ZNF606, ZNF613, ZNF623, ZNF638, ZNF644, ZNF689, ZNF761, ZNF783, ZNF792, ZNF808, ZNF821, ZNF841, ZNF875, ZRANB1, ZXDB
Column: pone.0115698.s004.xlsx-Sheet1-Gene
Caption: compared to Ca2+ sensitivity data from exposure to Thapsigargin (72 h exposure)(Fig. 5A and **S2 Table**)  Top hits of pearson correlation analysis of genes and sensitivity to Thapsigargin in novel GIC cell lines. (XLSX)  Click here for additional data file

Paper: PMC4274094
